Source: Rummagene, which extracts columns of genes from supplementary tables. Genes are given as human symbols even where the study used another organism, and not in the table's order.

Genes (465): ABCB4, ABHD8, ABRAXAS1, ABTB2, ACYP1, ADAM12, ADAMTSL4, ADAP1, ADSS1, AHNAK2, AIF1L, ALDOC, ANGPT1, ANGPTL5, ANK1, ANKRD1, ANO7, ANTKMT, APCDD1L, APOBEC3D, ARC, AREG, ARFRP1, ARHGAP39, ARMC5, ARMC7, ARSI, ASIC3, ATAD3A, ATP2A3, ATP6V1G2, B3GALT4, B3GALT6, B3GNT7, B4GALNT1, BAIAP2, BAIAP3, BBS10, BDKRB2, BEX1, BOP1, BORCS8-MEF2B, BRD9, BRME1, C18orf32, C19orf25, C1orf159, C20orf204, C3AR1, CA11, CAPN15, CARD9, CBS, CCDC122, CCDC61, CCDC78, CCDC85C, CCN1, CCN2, CCR7, CD22, CD274, CD68, CDA, CDC42EP2, CDK15, CDRT4, CEACAM19, CEND1, CERS1, CFAP184, CFAP410, CGB5, CGB8, CHAC1, CHAF1A, CHID1, CHLSN, CHMP6, CHST6, CIAO3, CIMAP1B, CLDN1, CLIC3, CLPTM1L, COL11A2, COL16A1, COL18A1, COL3A1, CORO2B, CORO7, CPNE7, CRABP2, CRISPLD2, CSF2RA, CTBP1, CTF1, CTRB2, CTRL, CTU2, CYP1A1, CYP27B1, CYRIA, DACT1, DCAF16, DCT, DDIT3, DEAF1, DES, DGKQ, DHRSX, DHX58, DIPK1B, DNAH11, DNAJC22, DNAJC5, DNHD1, DNLZ, DOCK6, DUS1L, DUSP6, DVL1, DYNLT2, DYSF, EDF1, EEFSEC, EFCAB13, EID2B, EPPK1, ESM1, ETFRF1, EVI2B, EXD3, FAAP100, FABP3, FAM117B, FAM131A, FAM20C, FAM53B, FAXDC2, FBXO43, FER1L5, FGD4, FGF1, FGF22, FGFRL1, FZD8, FZR1, GAL3ST3, GALNT9, GARNL3, GAS6, GASK1B, GDF15, GDPD1, GNB1L, GPC1, GPC6, GPR173, GPR3, GPR35, GREM2, GRIN2D, GRPR, GSTO2, GSTT2B, H2BC12, HAGHL, HDAC9, HDGFL2, HES6, HIRIP3, HLA-DMA, HLX, HS3ST3A1, HSBP1L1, HSPA1A, HSPA1B, HSPB7, ICAM1, IDUA, IER3, IFI30, IL11, IL17RE, IL1RAPL1, INPP5A, INTS1, INTS3, ITGAX, KCNA7, KCNAB2, KCNH1, KCNJ14, KCP, KCTD5, KDM4B, KDR, KIF17, KLHL14, KLHL30, KRABD2, LAMA5, LCNL1, LFNG, LGR5, LIPH, LIPT2, LMF1, LONRF3, LPCAT1, LRRC4, LRRN4CL, LTK, LYPD5, LYSET, MAD1L1, MAFF, MALL, MALRD1, MAMDC4, MAML3, MAP3K7CL, MEGF6, MEST, METRN, METTL26, MILR1, MLLT1, MLXIPL, MMP17, MMP3, MPP4, MPZ, MSANTD1, MT1A, MT1G, MTA1, MYO15B, MYO18A, MYO5B, MYORG, MYOZ2, N4BP2L1, NACC2, NALF1, NANOS1, NAT2, NDNF, NEDD9, NFATC2, NHERF2, NMNAT2, NOSTRIN, NOTUM, NOVA1, NPAS1, NPEPL1, NPTXR, NTHL1, NUBP2, NXNL2, OASL, ORAI3, P2RY8, PACS2, PAQR6, PARD6A, PARP16, PCBP4, PCDHGA9, PDCD1LG2, PDE10A, PDE6G, PDGFD, PEMT, PEPD, PFKL, PGF, PHOSPHO2, PIEZO1, PIGQ, PITPNC1, PITPNM2, PKD1, PKD1L2, PLA2G4C, PLCH2, PLPPR3, PLXNA1, PLXNA4, POLR3H, POMT2, POSTN, POU2F3, PPARGC1A, PPP1R3E, PPP1R3F, PRKAR1B, PRKCA, PRKCH, PRSS12, PRX, PTCHD4, PTGER1, PTGIR, PTGIS, PTGR2, PTPRB, PTPRR, PYCR1, PYCR3, RAB11FIP3, RAB40C, RABL2A, RABL6, RAPGEF3, RASA3, RASGEF1B, RDH5, RDM1, RENBP, RGS5, RHOB, RINL, RNF126, RNF166, RNPC3, RNPEPL1, RORB, RPL17-C18orf32, RPTOR, RPUSD1, RSAD2, RTEL1, RXRA, SALL4, SAMD5, SAT1, SCFD2, SCG5, SCN5A, SCNN1D, SCRIB, SDC1, SELENOP, SEMA4B, SEPTIN9, SERINC2, SERPINA1, SERPINB2, SERPINI1, SH3GL1, SIDT1, SLC16A12, SLC16A14, SLC16A3, SLC16A4, SLC16A6, SLC19A1, SLC25A4, SLC25A42, SLC38A10, SLC38A4, SLC44A2, SLC50A1, SLC7A11, SLC7A5, SLCO4A1, SLX1B, SLX9, SMPD3, SMPDL3B, SNAP25, SNAPC1, SOCS2, SOX21, SOX9, SPATC1L, SRR, SSC5D, SSTR2, STC2, STEAP4, STMN3, STX1B, SYNPO, SYT15, SYT7, TAGAP, TBC1D22A, TCAF2, TCF25, TEDC1, TESMIN, THOP1, THSD7A, TIGD1, TIGD5, TIGD7, TLCD1, TLCD2, TM7SF2, TMCC2, TMCC3, TMEFF1, TMEM107, TMEM116, TMEM156, TMEM184A, TMEM250, TMEM273, TMPPE, TMTC2, TP53INP2, TRAF2, TRIL, TRPV1, TSC2, TSGA10, TSPAN4, TTC32, TTYH3, TUBB2A, TUFT1, TWIST2, TXLNB, TXNIP, UCKL1, UCN, UCP2, UFSP1, UNC5C, USP43, UVSSA, VAMP1, VARS2, VAV2, VILL, VNN2, VWA7, WDR24, WDR90, WDR97, WNT5B, XRCC3, ZBED11, ZBED8, ZBTB7C, ZC3H3, ZDHHC11, ZFP69B, ZFYVE28, ZNF296, ZNF404, ZNF433, ZNF442, ZNF554, ZNF559-ZNF177, ZNF620, ZNF726, ZNF774, ZNF782, ZNF860, ZSWIM5
Column: 40478_2022_1463_MOESM7_ESM.xlsx-MMF_SIG-delabel
Caption: H3K2**7**  Additional file 7: Table S6. The list of differential expression genes upon drug treament in SF8628 cells

Genes (138): ADRB2, AHNAK2, AKAP5, AMOTL2, AMZ1, ANK1, ANKRD1, ATP8B3, AURKA, AXL, BORA, BTBD8, C3AR1, C5AR1, CA11, CCN1, CCN2, CCNB1, CCNF, CCRL2, CD82, CDC20, CDCA8, CDKN1A, CDRT4, CENPA, CEP126, CGN, CHAC1, CLEC2D, CMKLR1, CNN2, CRLF2, CSGALNACT1, CTSW, CXCL12, CXCL3, CYP1B1, CYRIA, DKK1, DSC2, DUSP1, ENOX1, EREG, ESYT3, FGF18, FST, GADD45B, GALNT12, GCNT3, GDF15, GDPD1, GFPT2, GIPR, GPR183, GPRIN3, IL11, ITGB3, KIF20A, KLRK1, KYNU, LAT2, LCNL1, LGI2, LIF, LOXL4, LURAP1L, MAP3K7CL, MARCHF4, MEIOB, MN1, MPPED2, MSX1, MYBPH, NAGS, NAV2, NDRG1, NEURL1B, NHSL2, NOTUM, NPR1, NR4A3, NUPR1, OSM, PAPPA, PCBP3, PCDH15, PCDHGA10, PCDHGB7, PECAM1, PIF1, PIMREG, PLK1, PLK2, PSRC1, PTGES, PTGFR, PTPRH, RAB27B, RASA1, RBM11, RFTN2, SAPCD2, SCN5A, SERPINB2, SERPINB7, SERPINE1, SHISA2, SLC16A14, SLC16A4, SLC16A6, SLC1A1, SLC26A11, SLC28A3, SLFN5, SMOX, SOCS2, SOX18, SPINK1, SPX, ST6GAL2, STAC2, STMN3, SYT7, TDO2, THBD, THBS1, TIPE1, TLCD1, TMEFF2, TMEM71, TROAP, TRPV3, TTC39A, TVP23C-CDRT4, VEGFA, WNT5B, WNT7B
Column: 40478_2022_1463_MOESM7_ESM.xlsx-TRIAM_SIG-delabel
Caption: H3K2**7**  Additional file 7: Table S6. The list of differential expression genes upon drug treament in SF8628 cells

Genes (246): ABCC3, ADAMTS4, ADAMTS6, ADAMTSL4, ADAP1, AIF1L, ANKRD1, ANO7, APOL6, ARFGEF3, ARFRP1, ARMC7, ARRDC4, ARSD, ASIC3, BAIAP3, BATF2, BCL2L2-PABPN1, BIRC3, BOP1, BRD9, BSCL2, C11orf68, C15orf62, CAMK2B, CAPN15, CASKIN1, CCDC163, CCDC61, CCL5, CCN2, CCR1, CD22, CEACAM19, CEBPA, CIMAP1B, CMPK2, CPA4, CPM, CRELD1, CTF1, CXCL10, CXCL11, CYP1A1, DDX60, DHX58, DLK2, DRC10, DRGX, DTX3L, EGR1, ENTREP3, EPPK1, EPS8L1, EPSTI1, ESPN, F2RL3, FAM117B, FAM78A, FAXDC2, FBF1, FGFRL1, FLG, FNTB, FOS, FOXL1, FOXO6, FOXS1, GBP4, GBP5, GJC2, GNB1L, GPR179, GRIP1, H4C15, HELZ2, HERC5, HERC6, HES4, HIC1, HSD17B7, HSD17B8, HSPA1A, HSPA5, HSPB7, IDO1, IFI44, IFI44L, IFIH1, IFIT1, IFIT2, IFIT3, IFIT5, IL34, IL6, INHBE, INMT, INTS3, INTS6L, IRF7, ISG15, ITGAX, KIF26A, KLHL14, KRT80, KRTAP2-3, L3MBTL3, LAT2, LEPR, LGALS9, LOXL4, LRRC32, LRRN4CL, MAGEF1, MAML3, MANF, MCF2L, MPP4, MX1, MX2, MYBPC2, MYLK3, MYO18A, NLRC5, NME2, NT5M, NTSR1, NUDT17, NUDT18, OAS1, OAS2, OAS3, OASL, ORAI3, P2RX6, PADI3, PARP10, PARP12, PARP14, PARP9, PARVG, PCDH1, PCDHGC5, PHF14, PIGQ, PIK3R3, PKP2, PLA2G4C, PLCG2, PLSCR1, PLXNA1, PPM1K, PRCD, PRDM16, PRX, PTPN7, RAB40C, RAET1E, RASGRF1, RDH5, RDM1, REC8, RGPD6, RIGI, RND1, RPL22L1, RRAD, RSAD2, RTEL1, RTN4R, RTP4, RXRA, SAMD5, SAMD9, SAMD9L, SAMHD1, SAT1, SCARF1, SCN5A, SDF2L1, SDSL, SEMA4A, SHFL, SHISA3, SIGLEC15, SLC15A3, SLC16A6, SLC19A1, SLC45A1, SLCO4C1, SMG9, SORCS2, SP100, SP110, SPNS2, STAT1, STAT2, SYT11, SYT12, SYT16, SYT3, TCEA2, TDRD7, TESMIN, TGM2, TIGD5, TLCD3B, TM7SF2, TMED7-TICAM2, TMEM156, TMEM38A, TMEM52, TMPPE, TMTC2, TNFRSF10C, TNFRSF9, TNFSF10, TRANK1, TRIM21, TRIM22, TRIM69, TRPC4, TSHZ2, TUBA1A, TXLNB, TXNIP, TYMP, UBE2QL1, UCKL1, UNC13D, USP18, UVSSA, VILL, WDR5B, XAF1, XIRP1, ZC3H3, ZC3HAV1, ZCCHC2, ZDHHC11, ZNF135, ZNF469, ZNF488, ZNF665, ZNFX1, ZSCAN18
Column: 40478_2022_1463_MOESM8_ESM.xlsx-MMF_SIG-delabel
Caption: H3K27M mutant DIPG cells (SF**8**)  Additional file 8: Table S7. The list of differential expression genes upon drug treament in SU-DIPG-IV cells

Genes (313): ABHD4, ACACB, ACBD4, ACTL8, ACVRL1, ADAMTS13, ADAMTSL4, ADM2, ADM5, ADSS1, AGAP2, AHRR, AKNA, ALDH3A1, ALS2CL, ANKFN1, ANKRD24, AOX1, APOBEC3G, ARG2, ARHGAP11B, ARHGAP27, ARHGAP44, ARL6IP1, ASPM, ATAD3B, ATG16L2, ATOSA, ATP2B2, ATP6V0E2, AURKA, BAIAP3, BEAN1, BMF, BOLA1, BORA, BSN, BTBD8, BUB1, C11orf21, C15orf62, C2CD4A, C5AR2, CABP1, CALCB, CAMK2B, CARNS1, CCBE1, CCNA2, CCNB1, CCNB2, CCNF, CDC20, CDCA2, CDCA3, CDCA7, CDCA8, CDK18, CDKN3, CELSR3, CENPA, CENPE, CHAC1, CHKA, CIITA, CKS2, CLIC5, CNN1, CPLANE2, CPT1C, CREBRF, CTH, CYP1B1, CYTIP, DAPK1, DDIT3, DDIT4, DEPDC1, DGCR8, DHRS2, DKK1, DLGAP5, DLL1, DNASE1, DUSP10, DYRK1B, ENPP4, EPGN, F2RL3, FAM180A, FAM222A, FAM241B, FAXDC2, FBF1, FBLL1, FBXO32, FBXO36, FCGBP, FGD4, FGF21, FLG, FLRT1, FOXS1, FUT1, G2E3, GABARAPL1, GALNT9, GAS2L3, GDF15, GDPGP1, GGT1, GJC2, GLB1L3, GMIP, GPR132, GPR137C, GPR68, GPRC5A, GREB1, GREM1, H1-0, H2AC11, H2AC19, H2BC21, H2BC5, HMCN2, HMMR, HNRNPDL, HS1BP3, HYLS1, IGFLR1, IGFN1, IL11, IL4I1, INHBE, IQCN, ITGAX, ITGB4, JAK3, JMY, JPH4, KCNC1, KCNJ15, KCNK3, KCNN3, KCTD7, KIF17, KIF19, KIF20A, KLF15, KLHL24, KLHL30, KPNA2, KRT16, LDB3, LDLRAD4, LIF, LMTK3, LRATD2, LRRC73, LRRC8E, LURAP1L, MAN1C1, MAPK10, MAT2A, MCTS2, MEIOB, MESP1, MILR1, MOCOS, MPZ, MTHFR, MTUS2, MXD1, MYEOV, MYLK3, MYO15B, MYOCD, N4BP3, NACAD, NAP1L2, NATD1, NBPF1, NEK2, NFAM1, NLRP1, NPTX1, NTN3, NUDT17, NUPR1, NYAP1, ODAD4, OPRL1, ORAI3, OSCAR, OSGIN1, P2RX6, PAOX, PCDH12, PDE1C, PDGFB, PDZD7, PEAR1, PEX5L, PGPEP1, PIF1, PIP5KL1, PLK1, POU6F2, PPCDC, PPFIA4, PPM1M, PPP1R15A, PPP1R3C, PPP1R3E, PRPH, PRR29, PRR36, PSD4, PSRC1, PTGES3L, PTGIR, PTGS2, PTPN6, PTPRH, PTTG1, RAB9B, RASA4B, RASD2, RASSF2, RBM12, RBM43, RCOR2, RENBP, RERG, RFTN2, RGL3, RND1, RNF144B, RRAGD, RSPH3, RUMY2, RUMY3, RUMY4, SACK1D, SAMD14, SAPCD2, SCARF1, SCN4A, SCN4B, SDS, SEMA3D, SEMA4A, SERPINB7, SESN2, SFPQ, SGO2, SH2D2A, SLC16A6, SLC1A4, SLC25A42, SLC27A3, SLC37A2, SLC38A3, SLC7A8, SMOX, SOX21, ST6GALNAC5, SYBU, SYT16, TAMALIN, TCIM, TENM1, THBD, TINCR, TM4SF19, TMEM102, TMEM179, TMEM182, TMEM184A, TMEM26, TMEM79, TMEM86A, TMEM91, TMIE, TNS4, TNXB, TRDMT1, TRIB3, TRIM45, TROAP, TSHZ2, TSPAN32, TSSK6, TTC39A, TUBA1C, TXNIP, UBE2S, VILL, VMAC, WSB1, YPEL2, ZFHX2, ZNF425, ZNF467, ZNF554, ZNF572, ZNF578, ZNF630, ZNF730, ZNF774, ZNF823, ZNF837
Column: 40478_2022_1463_MOESM8_ESM.xlsx-TRIAM_SIG-delabel
Caption: H3K27M mutant DIPG cells (SF**8**)  Additional file 8: Table S7. The list of differential expression genes upon drug treament in SU-DIPG-IV cells

Genes (1983): ABCA1, ABCA9, ABCB4, ABCC1, ABCC2, ABHD11, ABHD14A, ABHD8, ABLIM2, ACAA2, ACADSB, ACAN, ACP7, ACSBG1, ACSL5, ACTR10, ACTR3B, ACVR1C, ACVR2B, ACYP1, ADA2, ADAMTS12, ADAMTS15, ADAMTS17, ADAMTS3, ADAMTS6, ADAMTS7, ADAMTSL5, ADAP1, ADAT3, ADGRL3, ADH1B, ADIRF, ADRA2C, AFAP1, AFAP1L2, AFG2A, AGRN, AHR, AHRR, AIF1, AIFM3, AK5, AK7, AKTIP, ALB, ALDH1A1, ALDH1L2, ALDH2, ALDOC, ALG10B, ALK, AMACR, AMER1, AMH, AMN1, AMOTL2, AMY2A, ANAPC15, ANGPTL2, ANKFN1, ANKK1, ANKRD20A1, ANKRD24, ANKRD29, ANKRD30BL, ANKRD34B, ANKRD50, ANKRD65, ANO3, ANOS1, ANXA3, ANXA7, AP3S1, APC2, APCDD1, APOD, APOL1, APOL3, APOO, AR, ARHGAP11A, ARHGAP11B, ARHGAP44, ARHGDIG, ARHGEF15, ARK2C, ARL10, ARL2, ARL4C, ARPC5L, ARPP21, ARRB1, ARSI, ARSJ, ARX, ASCL1, ASCL5, ASF1B, ASIC4, ASPA, ASPDH, ASPHD1, ASPM, ASRGL1, ASTN2, ATAD2, ATAD5, ATF7IP, ATL1, ATOH7, ATOX1, ATP1A4, ATP5F1E, ATP5MC1, ATP5MC3, ATP5ME, ATP5MF-PTCD1, ATP5MG, ATP5MJ, ATP5MK, ATP5PD, ATP5PF, ATP6V0C, ATP6V1D, ATP6V1E1, ATP6V1G2, ATP6V1H, ATPAF1, AURKA, AURKB, AVPI1, B3GALT4, B3GNT7, BACE2, BACH2, BAHD1, BANK1, BARD1, BBOF1, BCAN, BCAT1, BCHE, BCL7B, BCORL1, BDH2, BEAN1, BEND4, BEND7, BEX1, BEX2, BEX3, BEX4, BEX5, BFSP1, BHLHE22, BHMT2, BICD1, BICDL1, BIRC5, BIVM-ERCC5, BLM, BLOC1S2, BLVRB, BMF, BMP2, BMP8B, BMPER, BNIPL, BOLA3, BRCA1, BRCA2, BRIP1, BRME1, BSCL2, BSPRY, BTBD16, BTBD17, BUB1, BUB1B, C11orf98, C16orf86, C16orf89, C18orf32, C18orf54, C1QL1, C1QL4, C1orf115, C1orf162, C1orf226, C1orf54, C1orf87, C1orf94, C4B, C4orf50, C6orf136, CA11, CA3, CA4, CA7, CAB39L, CABIN1, CABP1, CACNA1F, CACNA1I, CACNA2D3, CACNG3, CACNG4, CALCRL, CALM1, CALM2, CALM3, CALY, CAMK1, CAMK1G, CAMK2A, CAMK2B, CAPN3, CAPN5, CAPNS1, CARMIL2, CARTPT, CASK, CASTOR2, CASZ1, CATSPER2, CAVIN3, CAVIN4, CBLN3, CBLN4, CBX2, CBX4, CBX5, CBX7, CBX8, CCBE1, CCDC142, CCDC150, CCDC169, CCDC18, CCDC28A, CCDC68, CCDC69, CCDC8, CCDC80, CCDC85B, CCER2, CCK, CCKBR, CCL19, CCL3, CCL4, CCL4L2, CCM2L, CCN4, CCNA2, CCNB1, CCNB2, CCND1, CCND2, CCNF, CCNI2, CCNO, CCNQ, CD101, CD276, CD40, CD44, CD59, CDA, CDC20, CDC25A, CDC50B, CDC6, CDCA2, CDCA4, CDCA5, CDCA7, CDCA7L, CDCA8, CDH9, CDHR5, CDK1, CDK5, CDK5R2, CDKN2C, CDKN2D, CDON, CDRT4, CDS1, CDT1, CELF4, CELF6, CELSR1, CEMP1, CENPE, CENPF, CENPH, CENPK, CENPL, CENPM, CENPO, CENPU, CEP135, CEP15, CEP152, CEP170B, CEP55, CES4A, CFAP20DC, CFAP221, CFAP58, CFAP65, CFAP68, CFAP95, CFC1, CFH, CGAS, CHAF1A, CHD5, CHD7, CHEK1, CHGA, CHGB, CHIC2, CHIT1, CHML, CHMP4A, CHN1, CHORDC1, CHRM4, CHRNA5, CHST11, CHST9, CIAO2B, CIBAR2, CIP2A, CISD1, CISD3, CKAP2, CKAP2L, CLDN10, CLDND2, CLEC18A, CLEC18C, CLEC1A, CLEC3B, CLEC4G, CLEC9A, CLIC5, CLSPN, CLTB, CLUL1, CLVS1, CLYBL, CMC2, CMTM1, CNGB1, CNNM1, CNTNAP5, COA3, COL11A1, COL17A1, COL20A1, COL21A1, COL22A1, COL4A1, COL4A2, COL4A3, COL5A1, COL5A2, COL6A1, COL6A2, COPS9, COPZ2, CORT, COX14, COX16, COX17, COX4I1, COX5A, COX5B, COX6A1, COX6C, COX7A1, COX7A2, COX7B, COX7C, COXFA4, CPA1, CPA2, CPB1, CPLX2, CPLX3, CPNE6, CPQ, CPXM1, CPXM2, CRACD, CRB2, CREB5, CREG2, CRHBP, CRIP2, CRISPLD2, CRYBG3, CRYL1, CRYM, CSMD2, CSPG4, CSRP1, CTF1, CTHRC1, CTRB1, CTXN2, CXCL11, CXCL14, CXXC4, CYB5B, CYGB, CYP11A1, CYP17A1, CYP26B1, CYP27C1, CYP2B6, CYP2J2, CYP39A1, CYP3A5, CYP46A1, CYP4X1, CYS1, CYSTM1, DAD1, DBNDD2, DCHS1, DCLK2, DCLRE1C, DCN, DCX, DCXR, DDIAS, DDN, DDO, DEMA1, DEPDC1, DEPDC1B, DGCR6, DGKZ, DHRS7, DISP1, DKK3, DLG2, DLG4, DLG5, DLGAP2, DLL3, DLX1, DLX2, DMKN, DMRTC1B, DMTN, DNAAF1, DNAH14, DNAI1, DNAJB1, DNAJC12, DNAJC22, DNAL4, DNASE1, DNASE1L1, DNMT1, DNMT3B, DOC2A, DOK2, DOT1L, DPCD, DPYSL3, DRAXIN, DRC11, DRC12, DRC5, DRD1, DSCAM, DSG2, DTL, DUOX1, DUSP18, DUSP26, DYDC2, DYNC1I1, DYNLRB2, DYRK2, DYRK3, E2F2, E2F7, E2F8, EBI3, ECHS1, ECSCR, ECT2, EDN3, EEF1AKMT1, EEF1B2, EEF1E1, EEPD1, EFCAB13, EFCC1, EFHD1, EFNA2, EGFL7, EGFR, EGR4, EIF4E3, EIF4EBP1, EIF4EBP3, ELFN1, ELL3, ELN, ELOVL2, ELOVL7, EMC7, EME1, EMILIN3, EMX2, ENHO, ENTPD2, ENTPD3, EPB41L1, EPCAM, EPHB1, EPHB2, EPHB3, EPHX1, EPHX2, ERCC6L, ERFE, ERG, ERG28, ERVW-1, ESPL1, ETFB, ETNPPL, ETV1, ETV7, EYA2, EZH2, F11R, F2R, FAAH2, FABP3, FABP5, FABP6, FAHD2B, FAIM2, FAM107A, FAM110A, FAM110C, FAM135B, FAM153A, FAM162B, FAM171A2, FAM181B, FAM184B, FAM241B, FAM47E-STBD1, FAM50B, FAM81A, FANCA, FANCC, FANCD2, FANCI, FANK1, FBN2, FBN3, FBXL14, FBXL15, FBXL16, FBXO2, FBXO44, FBXO46, FBXO5, FCER1G, FCGBP, FERMT1, FEZF1, FEZF2, FGD1, FGF1, FGF13, FGF22, FHDC1, FIBIN, FIGN, FIRRM, FIS1, FJX1, FKBP10, FKBP1A, FKBP1B, FKBP3, FLNC, FLRT1, FLRT3, FNDC11, FNDC3B, FNDC9, FOSL2, FOXG1, FOXK1, FOXM1, FOXO3B, FREM2, FREM3, FRMPD3, FRMPD4, FTCD, FTH1, FTL, FUNDC1, FXYD1, FXYD2, FXYD3, FZD2, FZD3, GABARAP, GABARAPL1, GABARAPL2, GABRA1, GABRA4, GABRB2, GABRG2, GAD2, GALNT14, GALNTL5, GALR1, GAREM2, GAS1, GAS2L2, GAS2L3, GASK1A, GCH1, GCSH, GDA, GFPT2, GH1, GHITM, GIMAP4, GIMAP5, GIMAP6, GIMAP7, GIMAP8, GINS1, GINS3, GIPC2, GJA4, GJA5, GJB6, GJC1, GJD2, GLCCI1, GLI2, GLIS1, GLIS3, GLP1R, GLRA2, GLS2, GLT8D2, GMFG, GMPR, GNA14, GNB4, GNG11, GNG12, GNG3, GNG7, GNGT2, GNLY, GOLGA7B, GOLT1A, GOT1, GOT2, GP2, GPC1, GPC2, GPR143, GPR153, GPR156, GPR157, GPR161, GPR17, GPR173, GPR179, GPR4, GPR6, GPR61, GPR63, GPR83, GPR88, GPRASP1, GPSM1, GPX7, GREM2, GRIA4, GRID2, GRID2IP, GRIK3, GRIN2D, GRM6, GRP, GSKIP, GSTM3, GSTM5, GSTO1, GTSE1, GUCY1B1, H2AC11, H2AC25, H2AJ, H2BC15, H2BC26, H3C14, H3C15, H4C9, HABP4, HAGH, HAS1, HAS2, HAUS3, HCFC1R1, HCST, HDAC11, HDDC2, HDHD3, HEBP1, HELB, HELLS, HEPH, HEPN1, HES6, HEY1, HHATL, HIGD1A, HINT1, HINT2, HJURP, HK2, HLF, HMCN2, HMGA2, HMGCLL1, HMMR, HMOX2, HMX1, HOATZ, HOOK1, HOXA2, HOXA3, HOXB2, HOXC4, HOXD3, HOXD4, HPCA, HPGD, HPRT1, HRC, HRCT1, HRH1, HROB, HS3ST1, HS3ST3A1, HS3ST3B1, HS3ST4, HSBP1L1, HSD11B1, HSD17B6, HSD17B8, HSPA2, HSPA4L, HSPB2, HTR1D, HTR1E, HTR2C, HTR5A, HUNK, HYDIN, ICAM2, ICAM5, IDH3A, IDNK, IDS, IER5, IFI27, IFI27L2, IFITM1, IFITM2, IFITM3, IGDCC3, IGDCC4, IGF1, IGF2, IGF2BP2, IGF2BP3, IGFBP2, IGFBP5, IGFBP6, IGFLR1, IGSF3, IGSF9, IGSF9B, IL1R1, IL1RAP, IL20RA, IL33R, IL34, IL36R, ILDR2, IMPA2, IMPG2, INAVA, INCENP, INKA2, INO80C, INPP5F, INSRR, IPCEF1, IPMK, IQGAP2, IQGAP3, IQSEC3, IRAG1, IRAG2, IRF2BP2, IRF6, IRS1, IRS2, IRX1, IRX2, IRX5, ISCU, ITGA4, ITGA9, ITPKA, ITPRIPL1, JADE3, JAKMIP1, JPH1, JRK, KANSL1L, KAZN, KBTBD12, KCNA3, KCNAB2, KCND2, KCNG1, KCNIP2, KCNJ14, KCNJ4, KCNMB4, KCNT2, KCNV1, KCTD4, KDM4B, KDM5B, KDM7A, KGD4, KHDRBS3, KIAA0513, KIAA1549, KIAA1586, KIAA1958, KIF11, KIF12, KIF14, KIF15, KIF17, KIF18A, KIF18B, KIF20A, KIF20B, KIF21B, KIF23, KIF26A, KIF26B, KIF2C, KIF4A, KIF5A, KIF7, KIFC1, KIRREL1, KIZ, KL, KLF12, KLF4, KLHDC9, KLHL11, KLHL2, KLHL25, KLHL3, KLK10, KLK7, KLRC2, KLRC3, KLRK1, KNL1, KNTC1, KRT1, KRT13, KRT19, KRT2, KRT222, KRT4, KRT8, LACC1, LAMP5, LCMT1, LCORL, LDHD, LDLRAD3, LDOC1, LFNG, LGI1, LGI4, LHFPL3, LHPP, LHX6, LIMD1, LIN28B, LIN7B, LIN9, LMNB1, LMNB2, LMO1, LMO3, LOX, LOXL2, LOXL3, LPAR6, LPIN3, LRATD2, LRFN4, LRIG3, LRP1, LRP11, LRP3, LRP5, LRP6, LRRC10B, LRRC3, LRRC32, LRRC3B, LRRC55, LRRC58, LRRC70, LRRK2, LRRN1, LRRN2, LTF, LUZP2, LY6E, LY6K, LYPD3, LYPD6B, LYRM9, LYSMD2, LYST, MACROH2A2, MAD2L1, MAFB, MAGED4, MAGEE1, MAL, MAL2, MAML2, MAMLD1, MAN1A1, MAOA, MAP10, MAP1LC3A, MAP3K1, MAP3K15, MAP3K2, MAP3K5, MAP7, MAPK3, MARCKS, MAST3, MATK, MATN2, MB, MC4R, MCM10, MCM2, MCM5, MCM8, MCTP1, MDFI, MDGA2, MDH1, MED13L, MED31, MEGF11, MEIS1, MELK, MET, MEX3A, MEX3B, MEX3D, MFAP2, MGST1, MGST2, MGST3, MICA, MICAL2, MICOS10, MKI67, MKRN3, MLXIPL, MMD, MMP11, MMP14, MMP15, MMP16, MMP9, MMS22L, MNMIP1, MOAP1, MORN2, MOV10L1, MPC1, MPP7, MPPED1, MRAS, MRC2, MRM1, MRO, MROH7, MRPL22, MRPL41, MRPS18C, MRTFA, MSI1, MSRB2, MSTN, MT-ATP6, MT-ATP8, MT-CO2, MT-CO3, MT-CYB, MT-ND1, MT-ND2, MT-ND3, MT-ND4, MT1A, MT1E, MT1F, MT1G, MT1M, MT1X, MT2A, MT3, MTCL2, MTIF3, MTUS1, MTUS2, MUSTN1, MYBL2, MYBPC1, MYC, MYCL, MYCN, MYH6, MYL12B, MYL2, MYL7, MYL9, MYLK3, MYO15A, MYO3A, MYO5B, MYO7B, MYO9B, MYOCD, MYOT, MYT1, MYT1L, N4BP2, NAA20, NAGPA, NAP1L2, NAP1L5, NAPB, NAT16, NAV1, NAV2, NBPF19, NBPF26, NCAN, NCAPD2, NCAPG, NCAPG2, NCAPH, NCDN, NCOA7, NCOR2, NCS1, NDC80, NDNF, NDRG2, NDUFA1, NDUFA12, NDUFA2, NDUFA5, NDUFA8, NDUFAB1, NDUFAF3, NDUFB1, NDUFB2, NDUFB3, NDUFB6, NDUFB8, NDUFB9, NDUFC1, NDUFS3, NDUFS4, NDUFS5, NDUFV2, NEBL, NECAB1, NECAB2, NECAP1, NECTIN3, NEDD4, NEDD8, NEK2, NES, NEU4, NEURL1B, NEUROD6, NFE2L3, NFIB, NGB, NHERF2, NHLRC4, NHSL2, NID2, NINJ2, NKD1, NKPD1, NKX2-1, NKX2-2, NKX3-1, NKX6-1, NLGN1, NMB, NME3, NME5, NMU, NNMT, NOS3, NOSTRIN, NOTCH1, NOTUM, NOVA1, NOX4, NOXA1, NPC2, NPM2, NPNT, NPTN, NPW, NPY, NQO1, NR0B1, NR2E1, NR3C2, NR6A1, NRAP, NRARP, NRG4, NRGN, NRN1L, NRP2, NRSN1, NRSN2, NSF, NSG2, NSUN7, NT5DC1, NTN1, NUDT14, NUDT7, NUDT8, NUF2, NUP210, NUSAP1, NXF2B, NXPH4, NXT2, OAF, OAT, OBSL1, ODAD1, OGDHL, OLFM3, OLFML2B, OLIG2, OMD, OPALIN, OPN4, ORC1, OSBPL3, OSCP1, OSR1, OTOF, OTOS, OTUB2, OTX1, OTX2, P2RY2, P3H4, P4HA1, PABPC4L, PABPC5, PACSIN1, PAG1, PAH, PAIP2B, PAK6, PALMD, PAPLN, PAPPA2, PAQR5, PARD6A, PARD6G, PARM1, PARPBP, PARVB, PAX3, PBK, PBX3, PCBP3, PCDH15, PCDH18, PCDHA2, PCDHB10, PCDHB14, PCDHB16, PCDHB2, PCDHB3, PCDHB5, PCDHB8, PCDHB9, PCDHGA8, PCDHGA9, PCDHGB2, PCK1, PCLAF, PCP4, PCP4L1, PDE1A, PDE1B, PDE2A, PDGFRA, PDGFRL, PDK1, PDLIM4, PDYN, PDZRN3, PEBP1, PEBP4, PEX11G, PFDN5, PFKFB2, PGAP1, PGC, PGF, PGR, PHETA1, PHF11, PHF24, PHLDA1, PHYH, PHYHD1, PHYHIP, PIERCE1, PIERCE2, PIF1, PIGM, PIK3R2, PIMREG, PIP4K2A, PIP5K1B, PIPOX, PIR, PITHD1, PKD1L2, PKIG, PKMYT1, PKNOX2, PLA1A, PLA2G4C, PLAAT1, PLAAT3, PLAAT4, PLAG1, PLEKHA8, PLEKHB1, PLEKHG2, PLEKHG4, PLK1, PLK2, PLK4, PLK5, PLOD1, PLOD3, PLXNA1, PNLIP, PNMA5, PNOC, PNP, PNPLA4, PNPLA5, POC1A, POLB, POLD4, POLH, POLQ, POLR2I, POLR2J2, POMK, POMP, PON3, POSTN, POU2AF1, POU2AF3, POU3F2, PPCS, PPM1H, PPP1R14A, PPP1R1B, PPP1R36, PPP1R3E, PPP1R7, PPP2R2C, PPP2R3B, PPP4R4, PRB2, PRC1, PRCD, PRDX5, PRICKLE1, PRIM1, PRKAA2, PRKAR2B, PRKCG, PRKCZ, PRL, PRLHR, PRMT8, PROCR, PROM1, PROX1, PRR11, PRR13, PRR29, PRR5, PRRT1, PRRX1, PRSS1, PRSS12, PRSS2, PRSS3, PRTG, PSD, PSMA3, PSMA6, PSMB10, PSME1, PSME2, PTAR1, PTCH1, PTER, PTGDS, PTGES3L, PTGFRN, PTK7, PTPN5, PTPRN, PTPRR, PTPRS, PTPRZ1, PTRHD1, PTS, PTTG1, PXDN, PXYLP1, PYCR1, PYDC1, PYGO1, PYURF, PZP, QDPR, RAB26, RAB34, RAB39A, RAB3A, RAB40B, RAB4B, RACGAP1, RAD51, RAD51AP1, RAD54B, RAD54L, RALGPS2, RANBP17, RANBP3L, RAP1GAP, RAPGEF3, RAPGEF4, RAPGEFL1, RARA, RARRES2, RASA4, RASAL1, RASD2, RASGRF2, RASL11A, RAVER1, RBFOX1, RBFOX3, RBM12B, RBM14-RBM4, RBM15, RBM20, RBP4, RBP7, RBX1, RCAN2, RCC1, RCC2, RCOR2, RECQL4, REEP6, RERG, RERGL, RESP18, RFX3, RGMA, RGN, RGS14, RGS17, RGS20, RGS4, RGS5, RGS7, RHBDL1, RHCG, RHOD, RHOV, RIDA, RILP, RIPOR2, RIPPLY2, RNASE1, RNASEK, RNF122, RNF169, RNF181, RNF182, RNF2, RNF208, RNF212, RO60, ROBO1, ROGDI, ROR1, ROR2, RPL21, RPL34, RPL36AL, RPP25L, RPS12, RRM2, RSPO2, RTBDN, RTKN2, RTN4RL1, RTP4, RUMY1, RUMY2, RUMY3, RUMY4, RUNDC3A, RUNDC3B, RXFP1, RXRG, RYR2, S100A1, S100A13, S100A14, S1PR2, SACK1D, SALL3, SALL4, SAP18, SAPCD2, SBSN, SCARF2, SCG5, SCGB1D2, SCGN, SCML2, SCN1A, SCN1B, SCN2B, SCN3A, SCRT2, SCUBE2, SCUBE3, SDC1, SDC3, SDCBP2, SDK2, SDS, SEC11C, SELENBP1, SELENOM, SELENOW, SELL, SEMA3D, SEMA3E, SEMA3G, SEMA4A, SEMA5A, SEMA5B, SEMA6C, SERGEF, SERINC2, SERINC5, SERP2, SERPINB1, SERPINB9, SERPINF1, SERPINH1, SERPINI1, SERTM1, SETBP1, SETD5, SFN, SFTPC, SFTPD, SGO2, SH2B2, SH2D5, SH3GL3, SH3PXD2B, SH3RF2, SH3RF3, SHCBP1, SHD, SHE, SHMT2, SHTN1, SIAH2, SIGIRR, SINHCAF, SIPA1L3, SIX3, SIX4, SKA3, SKP1, SLC12A5, SLC13A3, SLC16A10, SLC16A11, SLC16A7, SLC17A7, SLC22A15, SLC22A3, SLC25A18, SLC25A22, SLC25A23, SLC25A28, SLC25A4, SLC26A1, SLC26A4, SLC26A8, SLC29A2, SLC2A10, SLC2A12, SLC2A4, SLC32A1, SLC35E2B, SLC39A12, SLC44A5, SLC48A1, SLC49A3, SLC4A11, SLC4A7, SLC5A3, SLC5A9, SLC60A1, SLC60A2, SLC67A2, SLC6A13, SLC6A16, SLC6A17, SLC9A6, SLCO5A1, SLFNL1, SLIRP, SLITRK2, SMAD1, SMAD5, SMC2, SMC4, SMDT1, SMIM10L2A, SMIM10L2B, SMIM24, SMIM43, SMKR1, SMOC1, SNAP25, SNAPC5, SNCA, SNCB, SNCG, SNRNP25, SNRPC, SNRPN, SNU13, SOD1, SOSTDC1, SOWAHA, SOWAHC, SOX10, SOX11, SOX12, SOX13, SOX2, SOX4, SOX5, SOX6, SOX7, SOX8, SPAG5, SPAG6, SPAG7, SPATA18, SPC24, SPCS1, SPDYE2, SPDYE5, SPDYE6, SPINDOC, SPINT2, SPMIP6, SPRR3, SPRYD3, SPSB1, SPSB4, SPX, SRP14, SRP19, SRRM4, SST, SSTR2, ST6GALNAC1, ST8SIA1, ST8SIA2, ST8SIA3, STAR, STAT4, STAT6, STEAP3, STEAP4, STIL, STING1, STK17A, STK17B, STK32B, STOM, STON1, STON2, STOX1, STRC, STRIP2, STXBP4, STXBP6, SULF2, SULT1A1, SULT1A3, SULT4A1, SUSD5, SUV39H2, SVBP, SVIP, SVOP, SWT1, SYN1, SYN2, SYNDIG1L, SYNPO2L, SYNPR, SYP, SYPL2, SYT5, SYT6, SYTL5, TAC1, TAC3, TACC3, TACR1, TAF9, TAGLN3, TANC1, TBC1D16, TBCA, TBR1, TBX1, TBX21, TBX3, TCEAL2, TCEAL3, TCEAL4, TCEAL6, TCEAL7, TCF12, TCF19, TCF3, TCF7L1, TDRD9, TEF, TEK, TEKT3, TENM3, TENM4, TESC, TESPA1, TET1, TET2, TET3, TEX14, TEX26, TFAP2C, TFAP4, TFPI, TGFB2, TGFB3, TGFBR3L, TGM2, THAP2, THBS2, THBS4, THOC7, TICRR, TIGD5, TIMELESS, TIMM10, TIMP4, TINAGL1, TKTL1, TLCD4, TLE3, TLL2, TM6SF2, TMA7, TMC2, TMEM108, TMEM126A, TMEM130, TMEM131L, TMEM132C, TMEM132E, TMEM141, TMEM14B, TMEM151B, TMEM169, TMEM176B, TMEM191C, TMEM200C, TMEM208, TMEM219, TMEM255A, TMEM256, TMEM272, TMEM45A, TMEM79, TMEM88, TMEM97, TMPO, TMPRSS3, TMPRSS9, TMSB15A, TMSB15B, TMSB4X, TNC, TNFRSF19, TNFRSF6B, TNFSF10, TNFSF12, TNFSF13, TNFSF9, TNNC1, TNNC2, TNNI3, TNNT1, TNRC18, TOMM6, TOMM7, TONSL, TOP2A, TOX3, TP53TG3D, TPD52L1, TPO, TPRG1L, TPX2, TRABD2A, TRAM2, TRAPPC2L, TRAPPC6A, TRAPPC6B, TRDN, TRERF1, TREX1, TRIB2, TRIB3, TRIM24, TRIM58, TRIM67, TRIM71, TRIO, TROAP, TRPM6, TRPM8, TRPV2, TSHR, TSHZ1, TSHZ3, TSPAN1, TSPAN11, TSPAN12, TSPAN18, TSPAN7, TSPYL2, TSR2, TSSK3, TST, TSTD1, TTC12, TTC22, TTC28, TTC39C, TTK, TTR, TTYH3, TUBA4A, TUBA4B, TXLNB, TYMS, U2AF1L4, UBALD2, UBE2C, UBL5, UBXN10, UBXN7, UCHL1, UCHL3, UGP2, UHRF1, UQCR10, UQCRB, UQCRH, UQCRQ, UROS, USH1C, USP49, UST, VAMP5, VAMP8, VANGL1, VANGL2, VASH2, VAV2, VAX1, VCAN, VEGFA, VEGFD, VGLL4, VIP, VIPR1, VIPR2, VN1R1, VSIG2, VSNL1, VSX1, VTI1B, WARS1, WASHC3, WDCP, WDR62, WDR76, WEE1, WFDC2, WIPF3, WNT10B, WNT5A, WNT7B, WSCD1, WSCD2, XKR6, XRCC2, XYLB, XYLT1, YBX1, YJEFN3, YOD1, YWHAH, ZBED4, ZBED6, ZBTB10, ZBTB12, ZBTB20, ZBTB37, ZBTB8B, ZC3HAV1L, ZCCHC12, ZEB1, ZFHX4, ZFP36L2, ZFP69B, ZFPM2, ZFR2, ZIC5, ZMAT2, ZMIZ1, ZMYM1, ZMYND12, ZNF107, ZNF121, ZNF124, ZNF221, ZNF253, ZNF286A, ZNF300, ZNF354C, ZNF365, ZNF460, ZNF462, ZNF469, ZNF486, ZNF491, ZNF503, ZNF516, ZNF518B, ZNF540, ZNF555, ZNF625, ZNF646, ZNF669, ZNF678, ZNF681, ZNF696, ZNF697, ZNF699, ZNF703, ZNF704, ZNF736, ZNF74, ZNF750, ZNF8, ZNF831, ZNF850, ZNF852, ZNF891, ZNF90, ZNF93, ZSCAN22, ZSCAN23, ZSWIM4, ZWINT
Column: 40478_2022_1463_MOESM1_ESM.xlsx-Table_2_meta_dz_signature-GeneSymbol; 40478_2022_1463_MOESM3_ESM.xlsx-Table_2_meta_dz_signature-GeneSymbol
Caption: illustrations were taken from Biorender. B DIPG samples in a tumor map comprising > **1**  Additional file 1: Table S1. The list of drugs with predicted reversal predicted reversal gene expression scores (sRGES) and experimental drug efficacy (AC50)

Paper: PMC9590174 (part 1 of 2)
